Gene lists read by software from the paper's tables and supplementary files (Rummagene). Names were converted to human gene symbols, whatever the organism studied; row order is not kept.

Genes (10): ANGPT2 BMX CDH5 CLDN5 ECSCR GJA4 MMRN1 ROBO4 TIE1 VWF
Column: 1471-2164-11-342.nxml--Gene_Symbol
Caption: TIE1, ROBO4 and ECSCR have very high expression levels in umbilical cord tissue (Table **3**)  Normalized Expression Level of top endothelial restricted genes obtained from the Source databaseMMRN1CLDN5VWFBMXANGPT2GJA4CDH5TIE1ROBO4ECSCR

Paper: PMC2887814
